Paper: PMC6013442
Gene lists read by software from the paper's tables and supplementary files (Rummagene). Names were converted to human gene symbols, whatever the organism studied; row order is not kept.

Column: 41467_2018_4826_MOESM18_ESM.xlsx-Supplementary_Data_17-Unnamed_4
Caption: 201534 and the imports of electricity from other states45, as provided in Supplementary Data **17**  Supplementary Data 17
Genes (6): ELANE, MCAT, MITF, MMP12, MTR, NDP
